Gene lists read by software from the paper's tables and supplementary files (Rummagene). Names were converted to human gene symbols, whatever the organism studied; row order is not kept.

Genes (14): ARC, ATP5F1A, CANX, GJA1, LPGAT1, OTUB1, RBM39, SRRM2, TIMP3, TUBB2A, USP9X, VAMP2, YWHAZ, ZBTB20
Column: 1741-7015-12-73.nxml--Gene_symbol
Caption: multiple non-independent tests using a prediction of false discovery rate of PFP <0.05 (Table **3**)  Convergent genes across all rodent studiesTIMP3YWHAZGJA1TUBB2AVAMP2USP9XSRRM2LPGAT1ARCZBTB20OTUB1RBM39ATP5A1CANX

Paper: PMC4046519
